Gene lists read by software from the paper's tables and supplementary files (Rummagene). Names were converted to human gene symbols, whatever the organism studied; row order is not kept.

Genes (105): TREM1 VEGFD CRH MME IL2 CCL4 KDR MDH1 CCL13 IL17A CST3 FCN2 CCL22 GFAP RUVBL2 CCL11 IFNG AGRN IL10 S100B NPTXR SFTPD SMOC1 ANXA5 CHI3L1 IL4 FLT1 TNF VSNL1 CALB2 NPTX2 POSTN IL9 CHIT1 IL18 VCAM1 BASP1 CD40LG KLK6 GDNF GDF15 PGF PGK1 NEFL CD63 NEFH TEK CX3CL1 ACHE SQSTM1 SAA1 MSLN CNTN2 VGF ARSA REST S100A12 CCL3 CXCL1 HTT TIMP3 IL6R ICAM1 NRGN IL5 NPTX1 SFRP1 PDGFRB IL6 NPY FGF2 IGF1R CCL17 ENO2 CCL26 CXCL8 CSF2 PARK7 HBA1 VEGFA BDNF BACE1 TARDBP PRDX6 PDLIM5 CCL2 FOLR1 IGFBP7 SNCA PSEN1 IL16 FABP3 IL7 TREM2 NGF IL15 SOD1 CXCL10 SLIT2 MAPT GOT1 SNAP25 IL33 TAFA5 IL13
Column: ALZ-21-e70793-s002.xlsx-S1_M1_CNS-M1_A-T-_vs_A_T-_A_TMTL_A_TMOD_and_A_THIGH; ALZ-21-e70793-s002.xlsx-S3_M2_CNS-M2_A-T-_and_A_T-_vs_A_TMTL_A_TMOD_and_A_THIGH; ALZ-21-e70793-s002.xlsx-S5_M3_CNS-M3_A-T-_A_T-_and_A_TMTL_vs_A_TMOD_and_A_THIGH; ALZ-21-e70793-s002.xlsx-S7_M4_CNS-M4_A-T-_A_T-_A_TMTL_and_A_TMOD_vs_A_THIGH; ALZ-21-e70793-s002.xlsx-S9_M5_CNS-M5_A_TMOD_vs_A_THIGH

Genes (240): FLT1 TIMP1 IL2RB TNFRSF4 OSMR TNFRSF13C IL3RA IL6ST CHI3L1 HGF IL10 TNFRSF18 CALCA IL17B FGF19 CCL24 CCL22 CCL14 KDR GDF2 CST7 ANGPT2 ANGPT1 TNFRSF21 C1QA CD93 IL1R1 IRAK4 CCL1 CEACAM5 CCL3 NCR1 IL12RB1 MMP9 THBS2 CXCL3 CCL7 HAVCR1 IL7 CD3E GZMB LAMP3 CXCL16 SCG2 LILRB2 TREM2 IL36G MMP8 TNFRSF14 CCL23 GZMA BMP7 IL33R IL1B IL12B TNFSF10 NTF3 TNFRSF9 CSF2RB CD276 MUC16 CXCL11 CLEC4A IL11 IL17C IFNG IL18 CXCL2 AGER CCL11 CCL26 KITLG TNFSF8 IL24 CD274 PTX3 VEGFD EPO TNF LAG3 LTA TSLP CXCL13 TLR3 LCN2 WNT16 IKBKG PDCD1LG2 TNFSF9 IL18BP IL17A CSF1 CCL19 MMP3 IL13RA2 CSF1R IL4R TREM1 TGFB3 IL1RN IL10RB TNFRSF11B TNFSF18 IL20 VSTM1 TNFSF12 SDC1 CD200 TNFRSF17 FTH1 CCL28 FGF21 CSF3 CXCL10 CX3CL1 IL22 AGRP TNFRSF8 KNG1 BST2 IL36B IFNA2 IL9 TEK IL34 ANXA1 KLRK1 CD46 FGF2 PDGFB MIF BDNF TIMP2 CCL21 VSNL1 IL16 IL15RA IFNW1 CTSS ICOSLG IL5RA AREG CXCL1 MICA S100A9 SIRPA CCL5 NGF TNFRSF11A IL18R1 CD83 TAFA5 IL33 IL17RA SELE TGFB1 CXADR CRP IL4 IFNB1 CCL27 CD80 TNFSF13 IL6 IL1R2 CCL15 CCL8 GFAP CCL2 CTF1 IL36A MPO VCAM1 CCL13 GRN NAMPT SELP VEGFC CSF3R MERTK IL27 PDGFA MMP1 EGF IL15 FASLG SPP1 PDCD1 CD40 CSF2 IL7R CD70 VEGFA LGALS9 CNTF CD200R1 CD27 IL2 CCL25 CCL20 MICB CXCL12 IL6R OSM ICAM1 IL19 FGF23 IFNL1 CCL16 IL17F CXCL9 FURIN CCL4 CD40LG IL5 CCL17 TNFSF4 TNFSF15 MMP12 GDF15 TNFSF11 FLT3LG TNFSF14 FLT4 S100A12 CXCL5 SLAMF1 TNFRSF1B THPO PGF CXCL8 IL2RA CD4 LIF WNT7A TNFRSF13B TNFRSF1A IL17RB CTLA4 IL13
Column: ALZ-21-e70793-s002.xlsx-S2_M1_Inflammatory-M1_A-T-_vs_A_T-_A_TMTL_A_TMOD_and_A_THIGH; ALZ-21-e70793-s002.xlsx-S4_M2_Inflammatory-M2_A-T-_and_A_T-_vs_A_TMTL_A_TMOD_and_A_THIGH; ALZ-21-e70793-s002.xlsx-S6_M3_Inflammatory-M3_A-T-_A_T-_and_A_TMTL_vs_A_TMOD_and_A_THIGH; ALZ-21-e70793-s002.xlsx-S8_M4_Inflammatory-M4_A-T-_A_T-_A_TMTL_and_A_TMOD_vs_A_THIGH; ALZ-21-e70793-s002.xlsx-S10_M5_Inflammatory-M5_A_TMOD_vs_A_THIGH

Paper: PMC12550516
